Paper: PMC7814647
Gene lists read by software from the paper's tables and supplementary files (Rummagene). Names were converted to human gene symbols, whatever the organism studied; row order is not kept.

Column: 13578_2021_531_MOESM5_ESM.xlsx-Sheet0-Proteins_whose_genes_are_neural_specifc_or_at_least_enriched_in_neural_tissues_during_embryogenesis
Caption: in vertebrate embryonic tissues. Gene homology was determined by reciprocal sequence comparison between all 927**5**  Additional file 5: Table S7. Complete list of 9275 proteins in M. brevicollis, and homology of these proteins with mammalian proteins, and genes of homologous proteins with neural expression
Genes (2277): IFT88, AP3M2, TBC1D5, GCLC, ATXN3, DNAH2, HSD11B1, PAH, MAPK15, RPL32, CPNE5, DNAJA2, POLL, WWP1, ARMC1, DOHH, IVD, NOC2L, DLG2, IGF1R, CHN1, NPR1, MTMR6, SLC25A44, USP46, WDR90, EXOC4, PCNA, CDH23, RNF113A, DHRS4, HPRT1, WDFY3, UBE2H, HADHA, CAMK2A, MRRF, SMC4, AASS, ELOVL1, GOLT1B, NXF1, SANBR, HBS1L, BZW2, AFG1L, ANXA11, METTL5, ATM, PPP2R2D, UBE2I, RSPH1, MPST, PLCB3, SEL1L, SLC25A25, SLC35D1, SRFBP1, RNF10, EIF3B, AASDH, ADGRL3, SGK1, FOXN4, EIF4A3, RCAN2, PC, NUP35, SMC3, SORL1, TENM2, TENM3, SREK1, ZCCHC4, SLC41A1, IFT140, L2HGDH, HERC4, PLSCR3, NRDC, EXD2, DPY19L2, IGF2BP2, DNM1, CYB5D1, DCTN2, HEATR6, PARP3, EFHB, AIPL1, ATR, RTCA, ABCA5, SRSF10, SLC35F1, VPS28, MPDU1, SNRPE, MCM4, DMXL2, SSH2, NSDHL, PTEN, TPP1, DIP2A, PMM2, POLB, SLC39A7, DRC2, CPNE9, ALAD, TMEM63B, PTPRM, ACSBG2, ESYT1, GLUL, MIER1, PTPN4, OTUB1, SCAP, GIGYF2, MELK, ITSN2, ASPHD2, SIRT7, MYL9, DIMT1, TTC27, MPHOSPH10, TUBGCP2, UBE2A, ESPL1, DNAJB8, SEPTIN11, ZC3H14, PDCD10, KAT8, PGAP1, CCDC93, CRPPA, MSI2, RAD51B, PTS, SMURF1, DNAJC28, UXS1, HIP1, RASAL1, TIPRL, KCNJ5, PPP1CB, ATP5PO, DIAPH2, SMCHD1, RFC3, PPAN, NFXL1, NPHP3, KATNAL1, NOCT, NPR2, SETD1A, PARP2, WASF3, GRB2, CFAP20, VMP1, TTYH3, ARHGAP15, RABAC1, AKR1A1, MORF4L1, SAP18, PRMT5, PCYOX1, ACO2, CACNA1C, RAB32, PRKAG3, IFT46, RNMT, SDR42E1, CDT1, ARFGAP3, DNAJB4, TNNI3K, SDHA, LAMA1, PFDN6, DRC4, BBS9, RAB21, PLXNA4, POLR2A, ZC2HC1A, HM13, PITRM1, MGLL, ASH2L, GNS, GART, POLA1, IFT38, TSPO, P2RX4, MARK3, ZUP1, SIK2, EIF3H, KPNA2, SRSF2, NTRK1, TTK, SLC35E1, STX6, OGG1, DENND5B, CYRIB, CKAP5, DRG1, DUSP2, NAA10, PMPCA, B4GALT7, SSB, SNRK, LYSMD1, KIF5B, BRD1, SLC35A3, PPM1D, CLASP1, PRKCA, GPATCH4, GMFB, CDKL1, TAPT1, PPP1R7, EFTUD2, FUT8, KIF17, HSF1, CLIP4, TTC8, IARS1, P4HB, SF3A1, GUCY1B1, SUPT16H, PTCH2, XPO4, NDUFA7, PARG, MGST3, HS3ST4, EIF4E, FARSB, BACE2, CYTH1, FMNL2, KMO, H2AX, SGSM3, EIF3A, LARGE2, PPP1R3C, BBS7, TRA2B, GLA, MAPK1, TFG, HTATSF1, ALG2, NAE1, SPOUT1, RASA2, RNF41, GALNT1, OCA2, EIF2S3, LYPLA2, HGSNAT, RBM34, CCT5, CALR, RPS12, OTUD3, SVOP, PTPRT, FOXRED1, KIF21B, SLC25A16, TBCK, AMPD2, DCAF7, RAB38, FLOT1, DHCR7, ARF1, METAP1, RPS14, TEP1, DNAJC27, HIRA, CYCS, TRNT1, BBS4, CAMKK2, ERCC5, VPS39, ATP6V1G1, NEK5, SF3B4, FXN, GRK2, MTHFD1, ERCC2, PEX19, ARPC2, MTREX, TALDO1, ALAS2, XRN2, BLMH, HECTD1, GPN1, XRCC5, ASS1, RANGAP1, FBL, VTI1A, SRP72, LIN9, IPO9, PPIE, COPG2, DUT, RPL5, KCNT2, ADRM1, RCOR1, KATNB1, COPS7A, UNC119B, TTBK1, METAP2, EARS2, PIK3CB, HDAC1, ERCC3, PPP2R5C, NME5, PRPS2, DBI, GPI, USP39, NAAA, TRRAP, RPF2, SDHB, STK25, SUMO3, TBC1D31, PUF60, CCDC88A, RFX3, EPDR1, POC5, MAN2B2, UQCRQ, ERCC1, KLC1, YPEL3, AP3D1, CSNK2B, STAT5B, RECQL, FANCD2, NOP58, USP10, RPS11, PAFAH1B1, URM1, RAD17, DCTN4, NUCB2, SPAG6, CDC16, NOL10, ABCG2, ECHS1, CDC25C, SHPK, ADAM10, NPL, MAPK7, ABCC1, GSK3B, TTLL5, TRAPPC1, STOML2, TMTC1, RPL19, RABGGTB, PPP3R1, HACE1, USP45, LIMK1, TCTN3, DYNLRB2, SLC35E2B, SLC25A33, CTSD, PLK2, GLS, RPL15, SRR, DNAJB13, SC5D, EEF1A1, CEP78, RIOX2, NOTUM, AP3B2, KIF14, SHOC2, APLP2, DRC3, PLCB4, IQUB, FAM50A, ATF2, VPS29, ANKFY1, IMP4, DTX3, EXOSC2, SRPK3, MCM2, TNS1, CMSS1, SBNO1, FKRP, RPL12, CFAP57, MPP7, HDLBP, PARP1, AAK1, RPS13, DDX18, VTA1, CEP41, EIF1B, CISD2, SSUH2, BCR, GALNT14, AMZ2, ING3, CLCN2, MSH3, NUDT12, HDDC3, LBR, DGKH, CTSO, NUAK1, MPI, RBM28, PTPRG, SRD5A1, USO1, BICDL1, DYRK1B, ARIH1, GGPS1, TXNL1, UBE2N, CYB5D2, CLN3, DCLRE1A, RPS6KA5, PWP1, DHFR, PPP1R21, NOVA1, DNAH6, PACRG, RAB3IP, TP53, AP4S1, SKIC8, USH2A, MTAP, ECT2, PTGR1, RAB1A, PSMD4, TMEM50A, DDX21, TMEM243, IMP3, CAMK1D, AGBL2, ACBD6, DHX36, PCM1, VPS16, LENG8, CUL3, SH3GL1, NDUFAF7, AIF1, RAB11B, DHX38, ARHGAP21, PRMT7, CSMD1, WDR12, BSCL2, CTSV, ODAD2, DHX30, PRDX6, DPM1, PLA2G15, ERO1A, GALC, VPS26B, UCP2, HAT1, ANKRD13A, ABCB6, CNOT3, VWA3A, KMT5A, CLIP3, RPL34, LPCAT2, TBC1D9, ADGRB3, FYN, NAPA, TTC21B, ABHD11, SCCPDH, POMGNT2, KIF6, CRKL, CLYBL, ADGRL2, KIF3A, SF3B6, CANX, TCEA2, RPL11, PHB2, STK36, NDUFV2, DAW1, ABCA3, GNB4, METTL9, NUBP1, TTC12, TXN, ACTL6B, OLA1, CALM1, UCHL5, CGAS, MTR, ACSS2, NAGK, SIAE, PTGES3, DNAH1, PGK1, PTGS2, CSK, CUL1, MYB, LSM7, TEC, CACTIN, LIN7A, CSNK1G2, NDST3, RPS4X, MYC, CDC40, ANO6, DYRK2, ZFAND6, NDUFB8, GCKR, GALM, OGA, STK38L, ATG3, GNL2, UTP15, RAB8A, MPDZ, PDCD5, CERS5, TMEM94, AIFM2, CPSF3, HS2ST1, NOSIP, TRMT1, PRDX3, PDIA6, MTMR9, GALNT13, EIF5B, CHMP2B, ANK2, RASA1, ATP6V1H, SEC14L2, ABHD3, POLE, PDS5B, XRN1, PACSIN3, ITGA7, AP1M1, WDR3, GPT2, TUBB4B, DDX6, MNS1, GRWD1, PCNX1, ENDOG, EIF2A, NEU3, RNF150, WDR83, OGFOD2, MANF, GPX4, LZIC, WBP11, SRP54, CIB1, TSR3, DLD, PFKP, SOS1, ATP6V1A, PRCP, CPSF1, ATG4B, RPL17, DDX60, PSMD13, SEC11C, NSUN6, RNF123, TRPC4, EIF3I, SMNDC1, ACHE, DPP3, ASAH1, KDM4B, SEPHS1, KLHDC4, ANKMY2, XPR1, COMMD5, PPM1E, KMT2A, TUBE1, FAAH, CCNJ, IFT80, KARS1, INO80E, DYNC1H1, FOXJ1, SLC12A6, KIFAP3, VPS8, MYO10, GGT1, SGPL1, UPP1, ALG13, WWP2, NMD3, PSMG2, SCAI, SLC25A27, TMEM184B, TARS1, CNOT4, FAU, BCAS2, CDC25B, CHIA, PDHA1, SPPL3, NUP50, STXBP1, DENND1A, TBCB, RAPH1, CLNS1A, PLEKHG1, CNTRL, HMGB3, APEX1, ADI1, VPS18, USP22, UTP3, ATP23, RPLP0, NF1, FBXL2, MAGOH, DDX1, EP300, IFT52, PACSIN2, ATP1A2, RPS23, RPS21, PTPRK, HGH1, CAPN15, ARL3, CCT7, RIOK3, SETD6, NSA2, TMEM97, BUB3, SLC61A1, UCKL1, MDH1, AGBL5, CCDC40, ROR2, ELP3, DCXR, SH3BGRL3, PSMD12, GIPC1, KAT7, PDHB, ABHD18, ARFGEF1, IQSEC3, HSPA8, VASH1, PNO1, PSAT1, ADGRL1, ARHGAP11A, QSOX1, MAPK14, NOP56, RGN, CHCHD4, GAL3ST1, IFT122, RNF130, MRPL28, AVL9, MYO15A, COPS5, MRPS11, DRC8, BTF3, SNX4, PNPT1, EIF2S1, ABCA1, GCLM, ADCK1, RPL10, PSMD9, AFG3L2, TBC1D15, POLR1C, E2F8, SERHL2, TOMM20, DNAL1, NAPG, MGRN1, RNPS1, RRP12, MLST8, PPM1B, PDCD2, IFT57, STRAP, TMEM120A, GHITM, MCM7, EXOC7, RET, GPAT3, PSMB1, PUS1, PIKFYVE, FMO5, SHANK3, ARSG, PTK2, SMAP2, DNAJB11, PRMT1, STIM1, TAF6, SNIP1, SNRNP40, NEIL3, PIN1, CSNK1E, PPM1A, UPF1, IHH, CHAF1B, DOCK6, CAPZA2, CFAP263, PICALM, ELAPOR2, KLHL4, HEATR1, LOXHD1, GOT2, ITPR1, HSPA9, EPHA2, LIG1, NHP2, MAD2L1, AGBL1, LONRF3, INVS, KIFBP, HIBADH, DUSP11, TIAM2, MYCBP2, LRRC15, MKRN1, MYO6, ALDH1A3, SFXN1, PFN4, DNAAF4, REEP5, STK39, MOCS2, TARS3, PPP2CB, WDR37, TBP, SH3BP2, ATF4, KATNIP, POLE2, RHOC, KPNB1, EIF3G, ANXA7, UTP20, TES, DNALI1, IFT172, NME1, ABT1, AHCY, THOP1, NAGA, DNAH12, METTL17, SUZ12, FADS2, WDR36, SIRT1, MEGF8, NCAPD2, RABL6, RAD54L2, PIK3R4, CRELD2, ELOVL2, SH3PXD2A, ABR, ARHGAP22, RRP36, NCAPH2, PSMA6, ARL13B, GINS1, UBE2D3, NPHP4, ARFGAP2, DIS3L2, CMPK1, GPR155, RRAS2, NOP2, SLC12A9, RAB6A, AK3, GATB, CDK12, GMDS, ITPKA, SMURF2, ITSN1, LSM1, REXO1, GNAQ, CIAPIN1, ERGIC3, PTP4A3, RPS19, CEP120, TMEM184C, ANKRD55, ATL1, SLC44A1, NDUFA9, IPO5, H2BC21, HSP90AA1, UPRT, EFHC1, COPS2, GUSB, PEMT, TMEM33, SNX18, USP9X, SERGEF, FARSA, DRC1, BICC1, CEBPZ, TM7SF2, GORAB, HSD17B14, DRG2, TLN2, TBL3, DNAJC9, ARHGEF11, MKI67, FGFR1, SLC25A26, DRC7, RAD23B, EDF1, FBXL15, P4HA2, CECR2, BRAP, NTHL1, RPS27A, RRS1, NEDD8, NEDD4L, PHACTR4, VPS33B, EEIG2, ESD, PHF10, CNGA3, CCT8, RPS9, LIMK2, WDR81, FKTN, PDE6D, CCNC, ACOT7, PRPF18, PLK1, SDCBP, HAGH, ALKBH8, CIRBP, ALDH3B2, EMC3, DNAJC10, RIOX1, PLEKHA1, TM9SF4, RCL1, KDM5C, RPS15, VPS45, WDR1, MAPK12, CCDC174, CWC27, CAP2, ARHGEF16, GPANK1, CTSZ, ACSS1, TSEN54, TKT, MANBA, PIGM, POLR3A, ETFA, NEO1, PSEN2, ASCC3, ANKLE2, DOCK8, SND1, ITFG1, PCID2, SLU7, SF3A3, TTL, PDE9A, CHEK1, ITCH, ANK3, SULT1C4, SEC24D, TATDN1, ZNF598, SF3B2, IFT74, RBM19, ELAVL3, RALA, PCNX4, DNAJB6, TRAPPC2, PLOD3, RTTN, MRPL38, SFXN5, PRIM1, GDI1, TPX2, LMBRD2, NUDCD1, MCM6, HSDL2, SLC29A1, CHEK2, HSF2, HDAC3, HS6ST1, CFAP299, MRPS16, EIF3C, PLBD2, GMPS, ANKRD12, TXNRD3, UNC45A, CDC27, KDM2A, YWHAZ, SERF1A, GRM1, TRMT61A, TFDP2, B3GAT3, PSMD2, FTSJ3, SMC6, DUSP12, SUPT5H, SRSF3, KIF16B, DOT1L, NUDT18, DCUN1D4, SNRPA, TMLHE, MAPRE1, PNP, MSH6, GPD1L, MTRR, AKT2, RICTOR, GBE1, EIF2B5, SLC7A7, CFAP45, EML1, DNAI4, ZFYVE26, PA2G4, PRPF8, HSPA5, CFAP206, ARMC2, PTPRO, CRBN, MSH2, ATP13A1, MZT1, CDK9, MDN1, XPO1, NWD1, ABHD4, CCNB2, RLBP1, PKM, RAB14, SMARCAD1, LRMDA, ARHGEF26, PRP4K, NSUN5, TBCA, PIP5K1C, RPL22, GFER, KCNK10, KIF1B, STS, FIGNL1, TSN, PPP4R1, CCNE1, SORT1, RMND1, MICAL3, CFAP70, NCAPG2, TMED4, MAP3K4, NAT10, TRMT2A, PWP2, FADS3, BOP1, PHYHD1, DLST, PSMB5, FUZ, FGFR3, SUPT6H, ALG9, IGF2R, SMC2, EXTL3, MIX23, DDX46, TMX2, CLP1, RHOT1, SRRM1, PCSK5, AMDHD2, H3-3B, GALNS, SAR1B, PXK, PARK7, ZFP36L1, DDX56, FIG4, ENO4, FAM184A, SLC9D1, CCDC148, ATP6V1C1, U2AF2, SNX14, MTHFR, SASS6, SPHK1, NOP14, LAP3, UBA2, MTSS2, GARNL3, SLC25A1, WDR7, SCRIB, PARL, MFSD11, AP3S1, BCAT1, PRKAR1A, CTU1, PCIF1, DNAAF3, PSMC1, PABPC1, SPCS2, VCP, SOD2, PSD3, PRDX5, NEK1, ATP13A2, GGA1, TPI1, CDK10, ABCF1, TADA2B, ACTB, SMOX, CTBS, WDR54, DNAH5, PRKCSH, B9D1, ATP1A3, SRSF9, HTT, CAPN7, NOP16, SMARCA5, TBC1D24, TMEM209, PPP2R1A, RPL18, AIFM3, STX7, ROCK1, MTOR, ACTG1, SEC23IP, XYLT2, CPOX, DYNLL2, RABGEF1, TACC3, ARPC1A, FKBP2, WDR6, CFAP161, PLCL2, GRHPR, DOK1, ATP5F1C, GPHN, RRM2B, CHD2, KIF1A, WDR45B, PDIA4, ORC3, DDX39A, IFT56, CCNA2, NDC80, EIPR1, RING1, PDIA3, MYRF, JMJD6, VPS11, FNTB, SLC20A1, KIFC3, PASK, MYH9, NET1, SIN3A, RPL27A, EPHX1, RPA1, LARS1, CFAP251, RPL28, LAMA3, SMYD5, ATP5F1B, PRPF31, SLC39A11, ITPK1, CAD, ERCC4, ISY1, DUSP19, COMMD1, LARP7, SLC2A10, IWS1, UGCG, SETX, PIGU, PEPD, BUB1B, TBC1D19, NISCH, PDE4D, TMED7, F8A1, RPL30, SSRP1, EZH2, RNF151, CRTAC1, ATP1A1, CEP290, ABL1, PPIL4, GATD3, RASGEF1B, TSC2, TFB1M, GLRX5, RAB8B, CRNKL1, DUSP7, MFSD6, PPAT, NSUN4, RPTOR, CAB39, VKORC1, PTPRZ1, ASL, NSUN3, GAB2, PRELID1, ITGA6, PI4K2B, SPEF1, DDAH1, SENP1, ZIC2, ODAD4, PHB1, SLC30A10, PRC1, GUCY2D, CDC45, ETF1, RPS20, PCYT2, SLC25A14, PFKFB3, LRTOMT, KIF15, TRNAU1AP, UCHL3, NDST2, SUCLG1, RPL7, RPS7, KDM1A, SMARCD3, BCKDK, QPCT, RAB28, INPP5F, NCAPH, CFAP58, ABCB1, DDX5, RAD50, WDHD1, RANBP9, NOTCH1, MCM9, DENND11, DNAAF5, PCCA, RBM17, SLC25A32, CABP1, MVP, PPP1R16A, RASSF1, CYBRD1, AARS1, DNAJA3, WDR47, TRAF7, FES, ADAM17, UBE2L3, GAS2L3, RPL7A, FGD6, FAT4, CBS, INTS6, CALM2, TBL1XR1, PPT1, ERN1, ATP2B3, ACSF2, E2F3, PLEKHH1, PKNOX1, HOMER3, B3GAT1, HDAC7, MAP3K12, RPS3A, SUMF1, EIF2B4, OGT, ACIN1, CLCN7, COG6, ORC1, TRPM3, CTSL, BBS1, ALYREF, TXN2, ACOX1, PGGHG, EXD3, LTV1, AMFR, NSD2, RPS8, RPL26, RPL21, KIF18A, FNBP1, LATS2, IK, SNRNP27, TRPM2, MYO3B, DKC1, PRKAA2, PDCD4, DOCK3, NACA, RASGRF2, IPO7, P4HTM, POLR1A, GTPBP2, UGT2A1, PTPN1, NDUFAB1, CBY1, PIK3CA, SRM, DSCC1, PPP1R42, ARFGAP1, MOCS3, PUM2, DDX3X, JMJD7, CHD3, RBM38, CFAP52, ELMO2, CDC6, ZGPAT, BAZ2B, SBDS, CCNF, FLOT2, RDX, RSPH9, RALGAPA1, CDC42, KLHL18, ACSL1, SLC11A1, ASPM, DBNL, DYNLT1, RAP1B, RPAP3, GAD1, TUFM, NCAPG, RRP1B, ADAP1, DGKI, POLD1, LCMT1, MIDEAS, CFAP65, ATPAF1, ALDH6A1, RPS6KA2, ACLY, ARSB, SLC25A3, COL14A1, CSNK1A1, KIF11, CLPTM1L, SRPRA, SLC25A29, MED6, SRRT, MCM3, MRPL43, EED, TMEM67, LYSMD4, UBE2R2, RAD21, HSD17B10, SLC25A38, TAF1, UPF3B, GNAO1, PHLPP2, ESF1, ACTR1B, POFUT1, HINT1, NIP7, PHF20L1, BOLA1, TTPA, TPCN1, CTSA, FOXL1, IMMT, PDPK1, TYMS, MYO3A, RPS6, GALE, CFAP221, ARHGAP39, NOC4L, ATG16L1, MRPL58, NEDD1, C1GALT1, ERCC6L, AGBL4, RANGRF, PPP4C, ARF6, PRKACB, CARS1, SNW1, ACADM, GTPBP4, PPP5C, ABCA2, PRKAG2, CRY2, MCOLN1, CHAF1A, TMTC4, SYNJ1, SRI, FEN1, UBR7, ZDHHC17, CHMP1A, FKBP4, UBC, SNX27, NUAK2, CPNE1, KLHDC3, PRSS16, SMARCAL1, RPL24, PPP3CA, AQP4, MAP2K5, DNAJB5, EEF1A2, TANGO2, FGFR4, CYB5A, SF3B1, FANCM, NEU1, SLC7A6OS, CNGA1, DLG1, MAT2A, ORAI1, TSLIG1, SHC2, GTPBP1, ABCB8, ACTR10, ENAH, MED15, EXOSC4, GLRX3, EIF2B2, EIF1AX, TNIK, PLEKHM3, PPA1, NLE1, REEP2, MYO1B, EHD1, ING5, ZCCHC17, CLXN, HEXB, BLM, NUDT9, PDXK, PRKCE, ACP5, LZTR1, LMF2, SMARCC2, ADGRV1, RYK, CAP1, SLC2A13, PDK4, CCNK, RPL3, ABCC4, DYNC2I2, FAM135B, DUSP26, STXBP5, HLTF, UTP6, PRKAB2, BTRC, FMN2, CDK5RAP3, EIF6, OSBP, GGH, TTLL7, ODAD1, SAE1, RUFY3, GINS4, SH2D4A, MOCOS, UBE2K, SESN2, GABPB1, SMYD4, MCRS1, SEPTIN7, FBXW7, DNAH10, STK11, SIRT2, RELN, PPP6C, RTF1, PREPL, RPS17, RPSA, EIF4A1, FOXJ3, ECPAS, KIF2A, OXSM, NAGPA, RHBDL3, KIF13A, RPS25, ANAPC2, KLHL20, USP32, IDH3A, PTBP2, FBXO42, IMPA1, CDKL5, NOC3L, NIFK, TAGLN2, VAMP7, SIRT6, CHMP5, NAA40, VBP1, TTC6, SLC17A5, NCKAP1, NEK2, CDC14A, RAB10, ATP6V0D1, ADH5, NEK8, PAK3, PLK4, AP1B1, ATP6V1D, DAAM1, EMC1, MAPK3, RFC4, MAK, GET3, COPS4, CSMD3, NSF, GABRG2, FUOM, CDIPT, WDR5, CREG2, STAM, CYTH2, TPPP3, RAC3, MPV17, TSPAN31, PUS7, PPP1R2, CACNB2, CLCN6, MEF2A, PPP3CB, DNM1L, GRIP1, PRPF3, RIOK2, TMED10, ELP4, SDAD1, KYAT3, OXA1L, GAK, RWDD1, FBXL16, SCAMP2, SETD2, HTRA1, FPGS, CCDC180, CDK7, GRAMD1B, CPSF2, PGD, DHCR24, MRPS2, EML6, ADGB, GRN, AP1G1, GRXCR1, PPP4R4, RP2, ELP1, AIDA, PDE11A, EXOSC3, ELP2, CORO1C, SPTAN1, AGPAT5, BRD2, AKR1B1, EPHA7, DDX27, PI4KA, VAPB, MRPL12, RAN, TCP1, SMARCA4, HSPE1, KRAS, FAT1, CSNK2A1, KDM7A, QTRT1, SF3B3, SKP2, ARL8A, DNAJC8, SH3RF1, ALDH7A1, CTR9, HMGB2, NLRC3, MLEC, LDHB, RRM1, EIF2AK4, SNX3, NSUN2, NGB, XRCC6, STX1B, PTPN11, ITPR3, BTAF1, SLC9A2, WASHC3, BRF1, FMR1, RBX1, CELF4, EPHB1, ABCF2, ARHGAP1, KCTD20, SCN8A, LARP1B, MAX, HDAC6, CDC20, CNOT11, PDE10A, NAPRT, ULK2, CDK2, UGDH, MYO1D, RALY, ZNF622, XDH, ZC3H15, RACK1, ACTR2, CFAP43, TRAPPC3, IDUA, ADIPOR2, SLC25A20, RHBDF1, RPS6KB1, GSS, RPL8, RUVBL2, TRIP12, LSG1, ERO1B, SNRNP200, EMC7, ABCC5, DCTD, SIPA1L1, PRPF6, SEC14L5, PRDX4, FKBP1A, MRPS6, AIMP1, RUVBL1, STX5, KIF21A, MAP3K20, AMMECR1, ZBTB11, ACP2, MRPL21, TOPBP1, RDH11, PTPRS, LTA4H, PCDHAC2, HARS1, SUMO2, STRN, CAPZB, UMPS, SLC25A24, CFL1, HCCS, FRG1, NECAB2, PLEKHA8, RPS2, POMT2, LRRC23, MYO1C, CUL4B, SPNS1, DDX19A, ZDHHC3, NUP43, HYOU1, BYSL, AZIN2, MCM5, SLC67A1, DDX55, RIC8A, DHX8, ILKAP, GM2A, ENY2, HSD17B12, HMGCR, NCOR1, NUP93, SCN5A, MOV10, VCL, ARHGDIA, CCT3, PDCD11, PES1, SSNA1, ATP6V0C, MEIS3, RFX4, LMAN2L, MORN4, APEH, RHPN2, CTH, PPP4R3B, EXO1, COG1, IDS, PLAA, PMS2, DAZAP1, RFC1, DBH, RAE1, SLC30A7, RNF213, UROD, CFAP184, ACSF3, MYCN, EIF2B1, RPS3, VAV2, BCAS3, UBE3B, RPIA, PREX2, SPTB, WHRN, RHOA, DNAL4, ST13, CCNQ, PRPF19, COL24A1, BECN1, NCS1, MRPS22, DENND3, SNU13, CYFIP2, RAB7A, CCT4, RFX1, RUBCN, THUMPD3, ATP2B2, TWF1, KIF23, PLRG1, ACSS3, RRP8, IPO4, CTTN, PCDHGC5, LARGE1, ITPR2, U2SURP, EMC8, ATIC, ATP6V1F, CHDH, DUS1L, CDK19, CDK14, MYO5B, IMPDH1, BCHE, CDK5, PTPDC1, BRIP1, MCTS1, PABPN1, NDUFS1, RBM22, PEX5, SOX6, MFN2, HUWE1, SLBP, ARPC4, SLC25A31, MAPK11, ALG3, UBE2M, FANCL, SMYD3, DNTTIP2, UTP4, XAB2, POLR2E, DGKQ, GPATCH1, KRI1, AP4M1, SCN11A, HIF1AN, HERC2, MARK1, CFAP97, SKP1, CERK, TTLL1, DGAT1, BIRC5, NOB1, EDEM1, USP8, PIK3C3, MAFG, TMEM165, ZNG1A, POMGNT1, SKA1, RCC1, VPS36, UTP23, EPHA3, SNRNP70, ABL2, AKT1, ERC1, NEK4, PDZD8, RAI14, PBRM1, MBTPS1, KLC4, NPEPPS, KDM6A, CLPB, RHEB, CNKSR2, RSL24D1, KNTC1, UBE3A, COTL1, MAP2K4, HPSE, FLNC, PI4KB, PRKCB, CFAP91, CLTC, PABPC4, MCEE, CSTF3, NPC1, DEF8, THOC2, RBPJ, RPRD1A, AGTPBP1, HGS, ABCC8, CETN2, PUM3, NSMF, TUBGCP4, SHMT1, EEF1G, GRAMD4, HSPA4L, DYNC1I2, FLCN, AAMP, TEAD1, PRMT3, MRPL13, TMEM87B, NXN, CCDC137, LSM4, PYCR1, BBS5, RBM8A, INCENP, FUBP1, ATAD1, OPA1, PICK1, SNRPF, SLC40A1, UBA1, MAGI2, AIFM1, ROMO1, CLK2, ZMYND10, PIEZO2, EXT2, ABCF3, MRE11, SYNGR1, CTPS1, YARS1, DYNC2H1, FRMD8, EIF2B3, SVEP1, CTNNBL1, RBM42, SIDT1, PCBD1, MPPED1, EXOC8, WDR46, VPS33A, TOP1, MTMR2, DNMBP, DNAAF19, PSMA2, PRKG1, CBL, CKS1B, CSPP1, SHQ1, DPY19L1, DUS2, PAICS, HELLS, RPL23, ARHGAP12, NBEAL2, APH1A, ALDH18A1, ARRB1, PSMB4, SLC35H1, CCT2, BORCS8, TAOK2, SRC, CHTF18, WDR43, ARSA, RFC2, STRA6, NUFIP1, ACAD11, EZR, FER, CAMTA2, KIF3B, EEF2, BBS2, ACP7, UBE2C, PIK3C2B, LEO1, IFRD1, PCMTD1, PRUNE1, ISOC1, DAB2IP, RASA3, ELOVL5, SMAP1, CKB, SUGT1, ZDHHC15, UBA5, RPL36A, FGFR2, SCLY, AURKA, NOL8, ELOVL6, SLMAP, RSPH4A, ALDH16A1, MCMBP, RPLP2, CTSS, RBBP4, VARS1, CNOT10, FRYL, SSU72, SLC9A6, EXOSC8, AP2A2, OPA3, CHORDC1, CAMK2D, DDB1, TRAPPC4, GAR1, TLCD4, MCPH1, E2F4, TNKS2, SPTBN1, NTRK2, CNNM2, NEK7, RBM5, MYO7A, GANAB, NEDD4, MTMR14, PIR, EXOC6, NSFL1C, IQGAP1, PNKP, RBMX2, TRDMT1, PINX1, PPIH, ATP6AP2, TTLL4, SREBF2, ZER1, CDC42BPA, ENTPD7, LSM3, COPB1, PPIA, RPL38, WRAP73, PDCD6IP, RMND5A, ASF1B, NUP98, OCRL, DHPS, FSCN1, ELOVL4, AVIL, POLR2B, TMED2, RAB5A, POLR2K, FRS2, AADAT, PTPRR, NOX1, FRK, WDR35, USP33, TMEM164, BRD8, ERCC6, RBM25, EPHA5, PPP1CC, KAT5, SLC2A8, RAB3GAP1, GOSR1, PHGDH, CCDC186, RAP1GDS1, ATOSA, PRKACA

Column: 13578_2021_531_MOESM7_ESM.xlsx-738_non-specific_gene_length-Gene_name
Caption: numbers of exons and introns, and transcript lengths were retrieved from a dataset for 3**7**  Additional file 7: Table S9. Transcript lengths of 5283 neural genes, 738 non-specific genes and 7238 non-neural genes
Genes (734): WEE1, HCN1, CHRNA5, IMPACT, GADD45A, HTR7, BMAL1, RDH13, GPNMB, GAL, ARC, CNGB1, OGDH, HTR3A, FMOD, HTRA2, RAP1A, ADORA2A, SLC25A4, SPINT1, ATN1, MYO1D, MID1, APOE, RAB17, LEFTY1, ADCY10, POLR2M, ACVRL1, PARD3, PSD2, ACTN2, CHRNA2, CCKAR, MAL, NPY, IGF2, YKT6, NFATC4, CDX2, TGFB1, PCDHB15, MFSD8, RILPL1, ATP5F1C, HEPACAM, IFNGR1, BAG3, SYTL3, TBCE, MAN2A1, MACO1, APOA4, PPARG, NDUFS3, ADAM8, ATP7A, COMT, ARL4A, TMEM134, ALB, CFLAR, PLCG1, BMPR1A, GPR149, BMP4, MAGI1, SYNM, NNAT, SSTR4, IGF2BP1, TBX3, JAM3, KIF26A, GFRAL, UBE4B, PEX6, BMP7, BMP5, CAMK2N1, SF3A2, WRN, FOXA1, PLXNC1, KCND2, RAPSN, ADGRG6, ARL5C, NPAS2, PPP1CA, IER2, PLXND1, ACVR1B, TWF2, AGFG1, NPHP1, KCNJ11, ANK1, ANKRD27, GOT2, AGT, XBP1, GPR35, TSPOAP1, HOXD10, DAPK3, FSTL3, MAL2, SLC38A2, BCL11A, NQO1, SYT8, ELL3, ATP2B4, SEMA3A, PKP4, S100A1, GRB10, ERC2, SNCAIP, NCMAP, TSPEAR, RIPOR2, SATB2, TUBA1A, PPARA, AP2M1, CLDN19, CCDC30, OLFM4, RGS19, CA13, CIB1, DIO2, REEP6, ETV4, VAMP7, PPP1R13B, RAP1GAP, SCN3A, HNRNPR, DUSP10, CHODL, SLC4A7, KREMEN1, MAPK8IP2, STAMBP, ADAM21, IGHMBP2, UNC13C, RGS10, CXCL12, P2RY12, OBSL1, EFNA1, RIMS3, CYBA, DOCK4, BTBD10, MAF1, SLC11A2, TNC, EDIL3, CAMK2B, MYRIP, GLRX2, MYOC, ERBB3, GFRA3, FGF21, SV2C, CYCS, STX19, SYT6, ADORA1, MKS1, NRG1, KCNIP2, CDC50A, HPN, PRKD1, TG, GALNT6, JPH4, WDR19, PRRX1, IGSF9, ITGB1, PDLIM5, RPGRIP1L, DIABLO, SCN4A, MERTK, MCOLN3, CDK6, APBA2, MICALL2, CD27, MUSK, BLVRB, AQP11, NKX2-5, RIMS1, CYGB, PTPRC, NRG3, F2, FLRT3, TRIM32, HOMER1, ATP8B1, G6PD, PLPPR4, WNT9A, SEMA4B, CEACAM16, LZTS3, WNT11, CYP17A1, MAP3K5, ELK1, FBXO31, YBX2, RNF6, NSG1, CROCC, LPAR3, TBX6, CMTM8, SHC1, MFRP, LAMB1, PDE1A, IDH2, PIK3R1, VDAC2, SSH3, TNFRSF1B, IL31RA, AP3M1, APAF1, COX5A, IAPP, MME, STAR, OGN, CHRNA7, ESPN, ITGA3, TIAM1, FAS, HMG20B, COL3A1, P2RY1, ACAD9, C4B, KCNA4, GIP, TGFB3, BTG3, GAS1, PIGT, PM20D1, SIGMAR1, CA2, SPAST, LGALS1, GLDN, RNF112, KCNK1, AREG, GPRC5B, TRPV4, EDNRB, CASP2, BCL6, SLC22A2, TRIM11, GUCA2B, AP3S2, GJB2, ATP5PB, TMEM100, MCF2, CCDC120, CALY, DIO3, ITGA1, MEOX2, ALDH1A2, HIP1R, HOXC8, MDH2, SHANK2, MED1, KCNE3, CASP8, MEAK7, TLE6, TENM1, TNFRSF21, GPR173, BIN1, SYNJ2, KCNMB2, MMD, SLC38A7, CA7, SNAP23, MYEF2, CSF1R, NRTN, PSPH, KCNC2, RETREG1, TP53BP2, NDUFA10, PSPN, HMGXB4, NOG, CCL5, UQCRFS1, ECM2, HAAO, LGMN, VSTM2L, AGER, LHFPL5, PCSK9, IL2, PMP22, CCN3, BMPR1B, C4A, SLC9A1, TFAP2C, SHISA7, CBLN1, HOMER2, TULP3, EFHD1, RELA, IKBKG, PPP1R9A, CLDN11, KLHL14, BCL2L11, TERT, BCL11B, PEX7, STAT1, EDN3, PDC, NLRP8, BCL6B, CAPN2, CLCF1, C9, STX2, SLC6A20, CRTC1, NRN1L, ATP6V1B2, LRP12, RP1L1, SPINK5, LRFN4, SPTA1, P2RX7, GPR75, TBCC, ANXA2, UQCRC1, DAXX, GRIN2C, LLPH, CLN8, CAMK1, CDK16, GP5, HEY2, KCNN2, GATA3, ASPN, WNT8A, EGLN3, SYT15, APOA5, HSPA2, CEL, CHRNB2, MPP1, GDF5, HOXD9, B2M, APBB1, HTR2A, EFNA4, RIMS2, SYNPO, ARHGEF12, DHRS3, GHRL, SRF, HOXC6, SLC8A1, BGLAP, LIG4, FA2H, CUL7, DHODH, GABARAPL1, SEMA4A, PVALB, SSH1, ALKAL1, SLC25A5, LEP, VPS35, WFS1, SYTL1, DMD, CDC34, PRXL2B, TTR, CTF1, TULP1, MPL, SYNGR2, SLC8A3, SOD1, IFT27, WNK1, ACTN4, PJVK, GPR88, SDK2, FASLG, OSTN, PITPNA, KLK8, SEMA3B, ANXA3, RARB, HNMT, MBD1, MATN2, PFN1, PPP1R1A, BID, INPP5J, APLNR, PLCB1, TRPM5, TPPP, FLT1, LRFN3, VEGFA, IDO1, UBA6, TBK1, IFNG, TACR3, BNIP3, SSTR3, SCN9A, PAK4, GTF2I, EIF4ENIF1, RTN4IP1, SEMA6B, FAIM2, NTNG2, KLHL1, CRYAB, SSTR1, SST, CTHRC1, EEF2K, GATA2, BMP2, IGFBP4, SPON2, CLMN, SLC6A13, PPARD, TNN, GRIK3, HSPD1, NLRP5, MRTFA, MAGEE1, SUCLA2, POLG, ZNF24, BAIAP2, GHRH, CMKLR2, UQCR10, FOSL1, WNT16, CIT, STX11, KCNK2, SEMA4D, CHRNB3, XK, LRP1, RAB11A, ANP32B, B4GALT2, EPO, S100A4, CD59, NGRN, ATP1B3, DAG1, SDHA, NCF1, MAP4, KCNN3, HOXC10, PLA2G10, GPR183, MAP2K1, KCND1, AHCYL2, ITGA8, KIF4A, CHP1, ATP8A2, MYH14, AGO2, SLC6A12, GRK4, TMPRSS5, TEAD3, MMP9, LRRN4, UQCRC2, PLA2G6, KIRREL1, SGK1, SMAD5, SMARCA1, JAG2, S100A6, ACSBG1, CHRM2, MTCH1, ARG1, KCNA2, IDH3A, PTGDR2, KNCN, APOB, GOLGA4, WNT9B, ADNP2, SCRG1, CHRNA1, KCNMB4, IL1RAP, TMPRSS3, ENDOG, ASTN2, CXADR, FRY, COBL, UHMK1, GOPC, G3BP2, TANC1, CEBPB, SCN7A, TAL1, LDB1, INPP5K, FOXO6, PLLP, ORAI2, NIF3L1, OSBP2, UCN3, NOTCH3, CASP5, CSF3, ANGPT1, ADCY4, CHRNA4, TRAK2, FAM162A, SYPL2, SEMA7A, VDAC1, KCNH2, TP63, CPEB3, LRP4, MDH1, FBXW8, ONECUT2, MYL7, STRN3, UBE2V2, NTF4, NPTXR, NTN4, ILK, HDAC9, RNF40, CAMSAP3, STAP1, FMN1, DCDC2, AP3B1, TBX21, CITED1, IL13, DRP2, MAP3K11, ITGA2, CCR2, PDE2A, HOXD1, SH3KBP1, FGF20, OXTR, PDE1B, DPF3, GSDME, ZDHHC5, SPEN, TMEM106B, CCDC66, CHRM3, WNT10A, MFF, CYBB, FGGY, NDUFS7, UBXN1, FN1, GAPDH, TNFRSF12A, LYNX1, CD40, EPYC, ADA, TLR2, CDK5RAP1, ATP2B1, ZNF385A, CSF1, CHRNA3, LAMA2, CORO1A, THY1, TBX20, GRB7, STMN3, NFIB, ASAP1, CCL3, STX3, ATP6V1B1, NEURL1, UTRN, SNCA, PDE9A, GOT1, HHIP, MLPH, DUSP5, SPTB, ARPC3, KDR, ADCY9, KCNJ14, RASGRP2, CNIH3, DOK2, KCNA3, FRMD7, ANKRD1, SEMA6C, STRN4, LHX1, PTK6, BRSK1, BAX, RAB35, CAMSAP2, LRP11, LTA, PDE4B, FLNA, SYT10, ARHGEF28, LST1, CACYBP, SLC31A1, TOR1A, HCN3, KCNA6, LIF, GJA1, TMTC3, IL6, APOA1, HERPUD1, DOK4, ADD3, HCN4, PRKCH, ATP5F1A, RETREG3, LAMB2, NHERF1, GFI1, WIF1, EIF2AK3, CUX1, HSPB1, HAND2, CX3CR1, LGI3, ADRA2B, CLIC5, CTNNA1, CNN3, USH1G, DYRK1A, PTGS1
